Paper: PMC4011071
Gene lists read by software from the paper's tables and supplementary files (Rummagene). Names were converted to human gene symbols, whatever the organism studied; row order is not kept.

Column: v1.xml-Table_1-Fibroblast_ID
Genes (9): SLC10A7, F2, C6, C3, C2, SLC10A4, F3, F5, C5
